Paper: PMC6687557
Gene lists read by software from the paper's tables and supplementary files (Rummagene). Names were converted to human gene symbols, whatever the organism studied; row order is not kept.

Column: v1.xml-Table_1-Candidate_Gene_s
Genes (21): GRHL3, ARHGAP29, WNT5A, PAX7, NTN1, TRIM10, TLE1, CYRIA, WNT9B, ETV3, FOXE1, CAPZB, IRF6, MSX2, SHROOM3, TP63, MAFB, NOG, TPM1, ARID3B, SPRY2
